Paper: PMC11118622
Source: Rummagene, which extracts columns of genes from supplementary tables. Genes are given as human symbols even where the study used another organism, and not in the table's order.

Column: nihpp-2024.05.15.24307423v1.nxml-Table_1-Gene; media-2.xlsx-ST4_known_drugs-Supplementary_Table_4_Genes_that_are_targets_of_approved_and_under_investigation_drugs; media-2.xlsx-ST4_known_drugs-Unnamed_1
Genes (10): PDE4B GABBR2 CACNB2 CACNA1C DRD2 GRM3 GRIN2A AKT3 DPYD SNCA

Column: media-2.xlsx-ST2_prioritized_genes-Unnamed_3; media-2.xlsx-ST2_prioritized_genes-Unnamed_4
Genes (62): CNTN4 TBL1XR1 ENOX1 PTPRD IGSF9B RNF38 SP4 OPCML PLCL2 GRM3 WSCD2 BCL11B KLF6 RBM26 CNOT1 FOXO3 STAG1 HCN1 SNCA GRIN2A SGCD SNAP91 TBC1D5 SPATS2L RGS6 ZNF804A EXOC4 NEGR1 RIMS1 GPM6A TRPC4 MSI2 MAN2A1 ZNF536 BRINP2 DRD2 GABBR2 SLC39A8 MAD1L1 GRAMD1B PDE4B ADGRB3 VRK2 FAM120A GALNT17 ZEB2 FOXP1 CALN1 CACNB2 DLGAP2 DCC AKT3 DPYD TMTC1 ATXN7 EFNA5 ZSWIM6 CSMD1 TCF4 CACNA1C EMB CUL3
